Paper: PMC9375407
Source: Rummagene, which extracts columns of genes from supplementary tables. Genes are given as human symbols even where the study used another organism, and not in the table's order.

Column: 12864_2022_8811_MOESM2_ESM.xlsx-ST9-Unnamed_1
Caption: analysis to identify causally associated blood proteins with HF. Summary level data from INTERVAL [**1**]  Additional file 2: Suppl. Table 1. Mendelian randomization INTERVAL (P < 1E-03). Results of MR analysis for the nineteen causal candidate proteins in INTERVAL. Table includes: the aptamer and corresponding id code along with the protein name; the number of SNPs used as IVs in MR for each protein; the median, minimum and maximum F-statistics value for IVs; the beta, standard error and p-values for Inverse Variance Weighted and Weighted Median methods; heterogeneity tests (Cochrane’s Q test and intercept Egger test). Suppl. Table 2. Mendelian randomization INTERVAL (P < 1E-03) (all results). Results of MR analysis for all the proteins with enough IVs in INTERVAL. Table includes: the aptamer and corresponding id code along with the protein name; the number of SNPs used as IVs in MR for each protein; the median, minimum and maximum F-statistics value for IVs; the beta, standard error and p-values for Inverse Variance Weighted and Weighted Median methods; heterogeneity tests (Cochrane’s Q test and intercept Egger test). Suppl. Table 3. Mendelian randomization INTERVAL (P < 1E-05). Results of MR analysis for the nineteen causal candidate proteins in INTERVAL. Table includes: the aptamer and corresponding id code along with the protein name; the number of SNPs used as IVs in MR for each protein; the median, minimum and maximum F-statistics value for IVs; the beta, standard error and p-values for Inverse Variance Weighted and Weighted Median methods; heterogeneity tests (Cochrane’s Q test and intercept Egger test). Suppl. Table 4. Mendelian randomization INTERVAL (Wald ratio; P < 1E-05). Results of mendelian randomization with Wald ratio, using INTERVAL as the exposure. Wald ratio was calculated using the most significant SNP for proteins not presenting enough instruments for previously described two-sample mendelian randomization. Table includes: the aptamer and corresponding id code along with the protein name; the corresponding lead SNP identification; the beta, standard error and p-values for the GWAS outcome, the GWAS pQTL and for the Wald ratio. Suppl. Table 5. Reverse Mendelian Randomization for the nineteen causal candidates. Results of reverse MR for the nineteen causal candidate proteins identified in the study. Table includes: the aptamer and corresponding id code along with the protein name; the number of SNPs used as IVs in MR for each protein; the beta, standard error and p-values for Inverse Variance Weighted and Weighted Median methods; heterogeneity tests (Cochrane’s Q test and intercept Egger test). Suppl. Table 6. Mendelian randomization deCODE (P < 1E-03). Results of mendelian randomization for all nineteen causal candidate proteins, using deCODE [21] as the exposure. Table includes: the aptamer and corresponding id code along with the protein name; the number of SNPs used as IVs in MR for each protein; the median, minimum and ma [...]
Genes (6): AMH, CRIPTO, IL15, MIF, PTHLH, RGMB

Column: 12864_2022_8811_MOESM2_ESM.xlsx-ST11-Supplementary_Table_11_Network_nodes_proteins_and_degree
Genes (155): ACD, ACLY, ACVR1B, ACVR2B, ALDH3A1, AMH, AMOT, ANG, AP2S1, APPBP2, ARL8B, ARRB1, ATF7IP, ATG5, BAG1, BAG3, BAG6, BCL10, BCL2, BCL2L11, BEX3, BMP2, BMP4, BMPR1A, BNIPL, CAPZA1, CAPZB, CASK, CBL, CD14, CD74, CDK2, CDK4, CFLAR, CLNS1A, COPS5, COPS6, CRIPTO, CRP, CRYAB, DAZAP2, DIP2A, DSTYK, DVL2, DYNLT1, EIF1B, ELAVL1, ELF1, ENTREP1, EPB41, ETFA, ETS1, ETV5, FARSA, FBLN1, FBXO11, FCGR2A, FIBP, FLT4, FN1, FST, FSTL1, FTSJ1, GATA2, GATA3, GDF9, GLCE, GORASP2, GPC1, GRB2, HLA-B, HNF4A, HSP90AA1, HSP90AB1, HSPA1A, HSPA4, HSPA8, HSPB8, IGBP1, IKBKE, IKBKG, IL15, IL15RA, ILK, INHBA, IRAK1, IRAK2, ITGA4, ITGB1, KDR, KPNB1, LAT, LGALS3, LRIF1, LYN, MCL1, MCM7, MIF, MPG, MVP, NEDD4, NFYB, NME1, NR5A1, NR6A1, ONECUT1, PIAS4, PIK3R1, PINX1, PLCG1, PLK1, POT1, PRKAB1, PSAP, PTH1R, PTHLH, RCVRN, RIF1, SGCA, SHC1, SMAD3, SMAD4, SOX9, SP1, SQSTM1, SRF, STRN4, STUB1, SYK, SYNPO2, TERF1, TERF2, TGFB1, TGFBR2, TINF2, TNFRSF10D, TNFRSF14, TNK2, TP53, TRAF2, TRAF6, TRIM21, TTN, UBC, UBE2I, VCAM1, VCL, VEGFC, VEGFD, VHL, WIPI2, WNK1, ZFTRAF1, ZMAT2, ZNF408

Column: 12864_2022_8811_MOESM2_ESM.xlsx-ST16-Supplementary_Table_16_Therapeutic_Target_Database_TTD_for_the_causal_candidate_proteins
Genes (19): ABO, ALDH3A1, AMH, APOA5, B3GAT3, BAG3, CCDC126, CDON, CRIPTO, FCGR2A, FLT4, FSTL1, FUT3, GLCE, IL15RA, MIF, PTHLH, RGMB, ST3GAL6

Column: 12864_2022_8811_MOESM2_ESM.xlsx-ST17-Supplementary_Table_17_Drug_Gene_interaction_Database_DGIdb_for_the_causal_candidate_proteins
Genes (8): ALDH3A1, AMH, APOA5, FCGR2A, FLT4, IL15RA, MIF, PTHLH

Column: 12864_2022_8811_MOESM2_ESM.xlsx-ST18-Supplementary_Table_18_Open_Targets_for_the_causal_candidate_proteins
Genes (18): ALDH3A1, AMH, APOA5, B3GAT3, BAG3, CCDC126, CDON, CRIPTO, FCGR2A, FLT4, FSTL1, FUT3, GLCE, IL15RA, MIF, PTHLH, RGMB, ST3GAL6
